Paper: PMC6398438
Gene lists read by software from the paper's tables and supplementary files (Rummagene). Names were converted to human gene symbols, whatever the organism studied; row order is not kept.

Column: nihms-1518148.nxml--Gene
Caption: We identified five novel, heterozygous coding SNVs predicted to be pathogenic (**Table 2**)  Variants predicted to be pathogenic in 59 sagittal (sNCS) and coronal (cNCS) nonsyndromic craniosynostosis patientsNovel variantsALX4BBS9EFNB1TWIST1Known variantsADCK1ALPLBMPERFREM1JAG1NELL1NOTCH1NOTCH2PDILTRECQL4SH3PXD2BSHC4TGFBR2
Genes (17): ADCK1, ALPL, ALX4, BBS9, BMPER, EFNB1, FREM1, JAG1, NELL1, NOTCH1, NOTCH2, PDILT, RECQL4, SH3PXD2B, SHC4, TGFBR2, TWIST1

Column: NIHMS1518148-supplement-Supplementary_Information.docx-1-Chromosome
Caption: genetic risk factors [4]. Although CS may occur as part of approximately 200 syndromes (**Table S1**)
Genes (6): CD96, CNTNAP2, FBN1, FREM1, NELL1, TCF12

Column: NIHMS1518148-supplement-Supplementary_Information.docx-3-Gene
Caption: genetic risk factors [4]. Although CS may occur as part of approximately 200 syndromes (**Table S1**)
Genes (9): BBS9, EFNB1, FAM20C, FGFR2, FGFR3, NOTCH2, SOX6, TWIST1, VPS37A
